Paper: PMC13655142
Source: Rummagene, which extracts columns of genes from supplementary tables. Genes are given as human symbols even where the study used another organism, and not in the table's order.

Column: v1.xml-TABLE_1-Target
Genes (6): CXCL8 IFNB1 IL6 TNF MMP13 IL1B

Column: Table2.xlsx-Sheet1-Gene_Symbol
Genes (428): TK2 HLA-DOB RHOBTB1 ABLIM2 SUSD2 AMPD2 GPR155 MAP4K5 SPDYA C11orf58 ATF6 MGRN1 CCNG1 CDK9 ZNF25 TRAT1 CREB3L3 BTG4 UCP3 YTHDF3 TRPS1 IL21R PEA15 PDGFA NXPH2 CST3 HOXA11 RALGPS1 PROM2 STC1 LAMTOR4 DAG1 STX7 ZBTB20 TMEM184A UBR2 PTGER4 CYB561D1 MBD1 HHIPL2 NDST3 GPR63 STAM PIKFYVE TPT1 ADARB2 ZFYVE1 MCFD2 GOSR2 ZDHHC3 GLDN GPX1 TRPV3 RIMS2 SEC24C NHSL1 IRF2 SP6 SAMD4B PREX2 PTPRE MAN1A2 CSRNP2 STING1 SYT7 ADORA3 CRTC3 KLHL21 CYB5A ANKRD63 MAGI1 HNF1A NME6 TSGA10 PCDHA9 CNNM1 SUSD6 EPX APOOL BSDC1 CNTN5 CSF1 EME1 UBE2E3 CCNL1 ZCCHC24 ERC1 MPIG6B TLX1 EZH1 DCLK3 RIMS3 BCL7B SNN NEO1 LNPK EMX1 MEN1 XPR1 CACTIN SH3PXD2B SFRP1 GJC1 FXR1 TOPBP1 TOX2 PTPN14 FGF1 LZTS3 NFATC4 XKR9 USP18 NSDHL TTLL3 IGBP1 MYCBP2 WWC1 ABRAXAS2 ENY2 CCDC93 M1AP LGALS16 LPL TCEANC2 FNDC5 MPRIP ALS2CL MTG2 PCDH7 TNS1 CHMP6 LAT TNFRSF1A TXNRD3 S100PBP SPSB4 TRIM66 ABCB10 RAB30 DLG2 FAM3A PACSIN1 UBE2R2 TINF2 GPR107 FARP1 AVL9 MGAT5 RGS6 ZNF37A LMAN2L ADCY1 HOXA5 CCND3 ZSWIM5 ADAM10 THPO SNX17 SERTAD1 TNFSF9 SLC20A2 MED8 SAPCD2 KALRN CYB5R5 PKNOX1 ZC3HAV1 LDLRAD1 MCTP1 GCSAM NRG2 ADAM33 EIF5 PRRT2 DCBLD2 UAP1L1 DNAJC5G ABR KCNJ14 PAK3 TBC1D24 RPL22L1 RNF8 CTAGE1 GPR161 PDE1C COLQ AJAP1 TGFBR1 C1QTNF7 SLC35B2 WDR3 IL20RB NUP153 LIN52 LTBP2 SPOCK2 PCDH19 KIF21B PYGO2 KHK ATRN STEAP3 PKD2L1 DENND5A ABTB1 INSYN1 IFI35 CLOCK MLXIP ZNF667 PRR36 MBNL3 CARHSP1 ZSWIM6 HIVEP2 RAP2A MTF2 CEP170B LYSMD1 DTX3L SLC71A1 PITPNA DYRK2 ATXN1 GDNF KIAA1549 FLOT1 HYDIN CYB5B JPT1 NFAM1 CFC1 RFX3 LRRC32 SLC35E4 PCBP2 VPS53 THBD KIAA2013 THUMPD2 FILIP1 FAM178B SLC39A14 GAP43 DDX6 ASPNAT ZNF81 IL6R DPYSL2 FAM234A TSPAN17 CASTOR2 CDYL2 DACH1 ZFYVE21 EPHA5 MMP14 NPL SVOP FOXJ2 KCNJ2 MAPKAPK2 LAIR1 SMARCA2 ABHD2 ALDH5A1 ATP6V0C TOR3A APBA1 NFATC2 DBNDD2 PRM1 C19orf44 CRTAP TGM2 STX5 PNRC1 KSR2 PEX16 DISC1 ORMDL2 HMGCS1 RIMS4 GRPEL2 B9D1 RNF24 PLEKHM3 STAP1 TXNL4A C3orf62 WNT2B SMIM7 RABGAP1L PLEKHA7 ZNF343 FOSL2 PRKCB PRSS23 NFIA FOXP3 APOC2 OSR1 CELF3 POLA1 SLC4A4 SLC10A7 RBM24 ARPC4-TTLL3 TOB2 SORBS1 QTRT2 ANKFY1 PER1 PALM WASHC3 NCAN PRPS1 EFR3B DCHS1 KMT2A PRTG NKX2-5 ADRA1B PTPRF CCR9 WASHC4 HEYL MAP4K2 VHL AMMECR1 ARF4 GRAMD1C HINFP OGDH SPOUT1 STRN ELMO2 NDOR1 GMCL1 SLC17A9 KCNC1 GPM6A ANAPC7 ZHX3 TPPP NR6A1 PSTPIP2 MINK1 EFNA5 WFS1 SLC6A1 HS3ST3B1 PEDS1 SH3PXD2A SLC39A3 IPO11 CLEC6A DPEP2NB HK2 PSAPL1 ALPK3 ACVR1B PDXK LRPAP1 RILPL2 B3GALT5 PHF6 VKORC1 CRTC2 MAPK8 TNRC6C TWNK ALG11 KLHDC3 AP1G2 SMARCD2 PRR14L SLC43A2 RAB8B CPLX3 ST6GAL1 ORAI2 IFNAR1 SAMD5 C1QTNF8 SLC6A11 VIPR1 NOL9 HIPK1 ZNF322 GRIK4 ATP6V0A2 EIF4G2 NAF1 CAMK1D HTRA3 CCDC191 HNRNPR TNR PPP6R3 JADE2 SRGAP3 TBCD TRAPPC14 ZNF678 ATP1B2 ZNF346 REV1 XPO4 MAP2 ADGRE2 SOX5 ZMIZ1 CALN1 TPRX1 GARIN5B FBXW8 LRRC14 POT1 EMC6 FBXO11 TGFBR3 RETREG1 INKA2 SORBS2 TTC23 PLEKHF1
